Paper: PMC3607990
Source: Rummagene, which extracts columns of genes from supplementary tables. Genes are given as human symbols even where the study used another organism, and not in the table's order.

Column: 1465-9921-13-89-S1.pdf-0-Unnamed_0
Caption: A total of **1**  Additional file 1Genes significantly differentially expressed after ozone challenge  Click here for file
Genes (34): ALDH1B1, API5, AURKB, BCL2A1, BCL3, BRCA1, CCND1, CCNG1, CDKN3, CHIT1, COXFA4L3, FBN1, FCGR1A, GATA3, GNLY, HAS1, HLA-C, IL1R2, LCN2, MMP2, NCF2, NGB, NLRP11, PLK2, PSMB10, RELB, SCUBE1, SELENOP, SEMA3B, SERPINE2, SFRP1, STEAP1, TUBA4A, TXN2

Column: 1465-9921-13-89-S1.pdf-1-Symbol
Caption: A total of **1**  Additional file 1Genes significantly differentially expressed after ozone challenge  Click here for file
Genes (18): B2M, BATF, BCL6, BEX3, CCL28, GSTM3, GTPBP4, HAS3, IFITM2, ILF2, LOX, LPAR6, PROK2, S100A12, SELL, SOD2, TGFBR3, TNFRSF10C

Column: 1465-9921-13-89-S1.pdf-2-Symbol
Caption: A total of **1**  Additional file 1Genes significantly differentially expressed after ozone challenge  Click here for file
Genes (19): AIFM1, BFAR, C4A, COL1A2, CTNNAL1, ENG, EXO1, GFPT2, HSPA5, IMPDH2, ISG20, ITIH2, LILRB1, NQO1, PCGF2, PSMB5, PXMP2, SLC4A7, TFF1

Column: 1465-9921-13-89-S1.pdf-3-Symbol
Caption: A total of **1**  Additional file 1Genes significantly differentially expressed after ozone challenge  Click here for file
Genes (13): ATRN, CD163, CLDN3, CLU, FADD, HLA-DRB1, MYBL2, MYC, NMU, NRAS, SLC20A2, SLC44A1, TGFB1I1
